Gene lists read by software from the paper's tables and supplementary files (Rummagene). Names were converted to human gene symbols, whatever the organism studied; row order is not kept.

Genes (1913): PLSCR1 RRM1 EMD CISD1 ANXA11 HNRNPUL2 CLTC DTYMK NDUFS1 PSMA7 FN1 UBAC1 SRSF3 TUBA1A SLC25A24 ARPC2 CISD2 NIPSNAP3A RAC2 U2AF2 IQGAP2 ARHGAP45 KRAS RAN QARS1 IQGAP1 BAG1 SRI CFH CPS1 SEPTIN5 FLII ECHS1 COPZ1 PC AP2M1 VDAC3 PDIA3 GPX3 SPTB ITGB2 PPP6R2 YARS1 PSMC6 P4HB CAB39 NFIA STAT3 S100A4 QDPR OXSR1 MLEC PROS1 PIP VAMP8 TMT1A ERAP1 PSMB5 CAP1 PLAA GSDMD LPIN2 RAB11B CD47 SBF1 CTSD CDC42BPB CD46 THBS1 FN3K PSMD1 SQOR ASL ECHDC1 STOML2 A2M NCKAP1L AHSG SH3BGRL3 SCYL1 SLPI RPL10 RP2 EXOC8 ATL3 C1R LRRC20 CD59 GGA3 DDOST PRXL2B UBR4 SPTAN1 UBXN6 FAF1 PF4 FLG2 CLIC1 RRBP1 TPP1 IARS1 LMNB2 COTL1 CLINT1 GPX1 KALRN VPS37C PTGS1 VAMP7 EIF2B5 DPM3 RAP1B DBN1 MMRN1 DNAJB2 FSCN1 PSTPIP2 IPO11 MOB3C FCN1 PSMD2 RAB5A FKBP4 ATP6AP1 YWHAH ABHD10 ENPP4 DHX9 TRA2B ARMC8 MSN AK2 C1QC CDH5 NIF3L1 CAPN2 ATP5F1B CHI3L1 VPS13A TXN AHSP TARS1 SERPINF2 PTPN7 PRDX2 ZFYVE1 COX4I1 CNDP1 RAB37 CYRIB PSMB4 PIP5K1A PAK1 HBB QSOX1 THG1L RAB10 CYBA HBE1 ADISSP EIF3E EXOC2 BPGM FBL GMIP SRP72 HABP2 AZU1 HBM MAP2K2 YKT6 SEMA7A EIF2B4 ITGB1 FARSB TUBB4B GP5 LGALS1 BAX HMGA1 NT5C3A ARF5 SYAP1 FLOT1 EXOC3 SERPINA4 ATAD3A C1S RABL6 HSP90B1 RPLP2 SCP2 IFIT5 MAVS MSTO1 GNAI2 PPP1CA PTBP1 EIF4G2 KPNA6 CFP ABHD14B ATP8A1 DLST H1-3 ARHGAP1 GC HSD17B4 CCT5 ARPC1B S100A8 PRTN3 CD58 ULK3 NME1 AFM DNAJB6 RDX RPL18A TPCN1 FIBP MTOR RANBP6 PARK7 RALA ATP2A3 RPLP1 AGK UBE2M MPP1 FHL1 EIF3K DNM1L CNN2 USP14 ACO2 PSMG1 ALDOC GGCT VAV1 NBEAL2 CTSG TSPO PGLYRP1 GPD2 EIF2B3 ECE1 ECH1 ERGIC1 RPS11 SUN2 RTCA USP9X ATP2C1 PDE12 AKR1A1 PPIA USP5 AP2S1 CNPY2 SYPL1 TOM1L2 PPCS PDXP SFXN1 PRPSAP1 APOA1 RHAG WDR44 KEL SNRPD2 SLC30A1 HADH APOC3 ANO10 MDP1 AP2B1 SRC SELENBP1 RPSA HBQ1 TMOD1 SNX2 DAD1 GRAP2 VSIR STXBP2 UBA5 ARPC3 RPS15A RANBP17 PSMC1 ACSL4 GSN GSTP1 AIDA HECTD4 RAD23A LPCAT2 SNCA EZR VPS4B STT3B FN3KRP MTHFD1 APOA2 SHMT1 ALOX12 DERA IGF2BP2 ANO6 ATP5F1C RPL32 RPS12 PRKACB PAFAH1B2 CAPZA1 ANXA1 IST1 ENO1 PSAP ATG4A LRRFIP2 TNPO3 PRUNE1 BSG PRPF8 PCBP1 VDAC2 H2AC21 AAMDC CD14 RPL36 APOC2 KRT10 ABCC4 DDB1 CTPS2 INPP5D STX7 NAT1 DNAJB4 APOA4 RPS6KA3 GLRX3 LRRC57 KRT17 AP1S1 PSMB6 PDCD6IP AKAP19 USP6NL SLK SKAP2 HPX PRG4 ATP5F1D RNH1 RPS19 ICAM4 P2RX7 MCTS1 CPT1A FGG RPS24 RPS9 CD36 ERMAP PARP10 CMTM5 RO60 RAB8B ACTG1 C4BPA SDCBP CUL2 SPTBN1 ANK1 CAT SSBP1 SMIM1 UCHL5 TBC1D17 CNDP2 STX16 ARL8B CDC42 GP9 UNC45A KRT2 FCN2 PTPA IRAK4 LANCL2 TBCEL PCMT1 MYO1F GMPR CAPZA2 PIP4P2 ANKRD28 CFHR1 C1QA SURF4 DDX17 ARF4 PTPN6 IGBP1 APOL1 SH3BGRL TMOD3 AP4S1 TGFBI PGM2L1 C9 RGS10 SUPT16H SAR1A HP ABHD11 ANKFY1 DCXR SERPIND1 C1QB NPLOC4 RPL7 JUP ROCK2 COPS6 CPN2 COPS4 ACTN1 NDUFA9 PSMD13 GAK MAP2K3 PSMC2 ALDOA ARIH2 VAT1 HNRNPH1 PDE3A PSMD11 TBXAS1 PNP GUK1 RANBP1 ESYT1 DNAJC9 KRT6A SAA4 PPA2 NDUFS8 SMC1A HACD4 HNRNPK CYP4B1 SMTN BLMH EIF2S1 HNRNPU ARHGDIA CTPS1 CD177 DNPH1 LMAN1 GOT1 CD82 G6PD CAMP RPL13A UBE3C PHOSPHO1 PGRMC2 SH3GL1 UGP2 SPP2 NEXN CDH1 HSPBP1 EIF2B1 DENR GPLD1 OPA1 ADSL CALD1 ATP5PF IRGQ OXCT1 CTBP1 AGT TCEA1 TMEM63A DIP2B PDIA6 EIF3J CEACAM1 ATL1 ABCB6 MVP ABCE1 MYL6 MPDU1 TAOK1 PPIF NPC2 SHMT2 AP2A1 GZMH SRGAP2 CYB5B CMTM6 NCEH1 CANX NHERF1 RPS26 SLC14A1 HNRNPD EIF3M GLMN PTPRJ EIF4A1 PHKG2 HBZ HNRNPH3 PSMB1 DNM2 MMS19 C8B GOLT1B MBNL1 SKIC8 H1-4 MAT2B PGRMC1 NAA50 LBR MYH10 HEBP1 ACO1 SUCLA2 IPO13 MT-CO2 WDR91 FGB SCFD1 DSG1 SMDT1 STX4 MRI1 SAA1 SNRPD3 HSPA8 UPF3B CLU TMX1 TALDO1 MYLK TOMM70 KPNA4 ATP5PB SERPING1 RUFY1 MANF TNPO1 XPNPEP3 TMED10 LYN PITPNB LMAN2 EIF2S2 GFUS TNIK MINDY1 STXBP5 LMNB1 TLN2 HGS MARK3 FMNL1 LHFPL2 AP1S2 RARS1 PTBP2 MRPS27 STAT1 RPS16 LASP1 MYL9 RTCB DOCK2 FASN AIMP2 FLNA DAW1 SIRT2 AP3M1 NRBP1 RAB27B EPRS1 MPP7 BIN2 HMGB3 ALB RPL30 ACAT2 LAMP1 RPS7 CYB5R3 UBE2V2 AP2A2 AKR7A2 UQCRC1 PPA1 GSTK1 C8G RAP1GAP2 PDHA1 LYZ DARS2 ILK PLP2 ATP1A1 PITPNA PTK2 TARDBP IRAG1 SEC22B MAGED2 STK24 TUBB SCGB1D2 SERPINA3 EXOC4 IDH1 PPP2R1B BCAP31 SNX3 BRK1 STX5 VKORC1L1 PSMG2 BAG2 NT5C2 CAMK1 DCD RAB3GAP2 COX6C MDH1 GRK6 EIF4G1 TSPAN33 DAB2 RNF126 RUVBL2 VCP RHOG VASP PKN1 RPS6 HPR OTUD6B EFEMP1 PYGB ST13 MYCT1 NDUFB1 MPC2 KCMF1 LGALS3 PHB2 ACSS1 TGFB1 ALDH4A1 CD2AP F11R LRRC59 APOH ADH5 HLA-A RPL19 TPMT IVD RPLP0 VTA1 HK1 MRPL12 SLC25A11 YIF1B SH3GLB1 COASY WDR81 CUL5 CYB5R1 NAP1L4 KRT13 GET4 FAM177A1 ATP5F1A SRXN1 SEPTIN2 LYPLA2 AP3S1 EPS15 UBE2O APOC4 TUBA8 CHMP6 TKT GPI PYCR3 RNASE2 FLAD1 IMPACT DOK2 SGTA PPIB PLTP ACAT1 ACTN4 COPS7B TCIRG1 CCT6A PLIN3 SUCLG2 DEFA3 RAP2B TPM3 CAST PI4KA PPP1R12A SOD2 KNG1 ATP6V0A1 TMPO UBQLN1 SAR1B SELENOO RAB8A YWHAQ H1-10 PFN1 SDHA GNG2 CS IMMT LBP ELANE PCYOX1 SRP54 GLRX IDH3A IQCB1 BLVRB BTF3L4 PKLR PKM CRLF3 ERLIN2 PGP DLAT HIBADH ARRB1 FLOT2 ANGPTL6 PDGFB RPS18 FCAR HSD17B12 KRT77 TMED2 MPIG6B SRPRB ARHGEF7 PCYOX1L HSPA4 UBE2L3 PPP2CA ARHGAP18 COLGALT1 RPL23A FHOD1 CYC1 RUVBL1 PLSCR4 COL6A3 SMC4 SRP14 ENDOD1 RPL23 MASP2 PARVB UBXN1 LUM NAPRT OTULIN RPL24 UBE2D3 COLEC11 SPCS2 UBE2V1 EIF5 RNASE3 SHBG ACADSB BOLA2B MAOB RPS4X NAMPT MAP2K1 SLC29A1 MYO18A VPS25 HSP90AA1 FABP5 RPL14 ECPAS RPL3 SLC25A3 ACAP2 PRKDC CD9 MYO9B TTYH3 C2 HECTD3 REEP5 VPS35 LCMT1 UMPS IMPA1 RPS2 KRT14 ATP6V1B2 SYTL4 PSMD8 CORO1B LECT2 CFD APOE DRAP1 RNF11 PSMG3 CYBB SDHB MMP9 PLBD1 HMGB2 TNS1 PHB1 ASAP1 SPARC IGLL5 RHOF TMED9 ATP1B1 PFKM COX7C BAIAP3 SPI1 ARAP1 HBG1 VCL RPL18 UQCRH PDCD6 COPS7A MYBL2 CD44 GTPBP2 RIC8A CCT3 STK38 PCOLCE MGLL PRKCB VAPB NHLRC2 SYK HNRNPC SERPINB12 IPO9 GANAB DDT SEPTIN7 RPS14 PON1 KRT1 PSMA6 CD55 GLO1 EIF3I C2CD4D TTLL12 DDX5 CCT4 PLEC STXBP3 BMP2K RAC1 MYH9 ACADM PAK2 COMT NLRX1 NCSTN LYPLA1 KPNB1 ELOB ERO1A AIMP1 TUBG1 EIF2S3 SLC75A1 PDIA5 CAPN1 ARL1 TUBB2A EHD3 TMED5 AGFG1 SLC27A4 NF2 RAB31 ANPEP KLKB1 APMAP RAB2A TUBB1 ACTR3 GPS1 PMM2 CAND1 PCTP TANGO2 ACAA2 VPS4A LGALS3BP ATP6V1C1 MFSD1 MNDA PDIA4 TAP1 SEC11A CA2 ANKRD13A PGD CTTN JAM3 YWHAE MBOAT7 DSTN CDK2 STRN4 CORO1A RPS15 PSMB2 HSPB1 MECP2 OSBPL8 ARRB2 EPS15L1 CYTH1 PSMA2 CC2D1A HADHB RAB14 VCPIP1 RABGAP1L LRRC40 PPM1B GNAQ VAPA AHCY RSL1D1 LRRC47 APOF RPL22 CTSZ RPL8 NDUFB11 BCL2L1 NDUFA6 EIF6 SCCPDH DAAM1 GDI2 RPS20 WIPI2 MAPRE2 LARS1 KRT9 PPP2R5D DHRS4 CP LMNA RHOA RPS25 TC2N RPL27 ANXA7 TMBIM1 LTA4H USP7 ATP5MF ETF1 AMBP WDR37 ACY3 DYSF PRKAG1 GLS STAM C5 MOB1B ATG3 APP PSMC3 ITGA2B RALB TUBAL3 SSR1 ARL6IP5 TPD52L2 CCNDBP1 GSR RAB1A EEF1G AK3 CSNK2A2 MACROH2A1 B4GALT1 ZC3HAV1L CAVIN2 XPNPEP1 RSU1 METTL26 ADPRS NUDCD2 CPT2 CLTA TMEM43 PHKB GLUD1 SSR4 USP15 LGALS7B MTDH GCA PTPN11 RGCC PALS2 CHMP4A NAPA GP1BA COX5A SOD1 GNG5 TWF2 RAD23B RBX1 ATP5PD C2CD2L OLA1 CAD RILP HADHA CPN1 SNX6 LCP1 STIP1 ITGB3 COLEC10 NDUFV1 PLS3 NECAP2 EEF2 ARHGEF37 YBX1 EPX F5 CCT8 ARPC5 FKBP3 UBE2N SNRNP200 CSRP1 XPO1 H3-7 SNAP29 ERBIN NDUFS3 GLOD4 GCN1 TMED4 METAP2 YWHAG ANTXR2 INF2 DHRS7 JAML HUWE1 GNA13 VPS28 EHBP1L1 GNB4 MYO1C TPM2 MAPK1 PRDX3 PSMD5 GNG11 CCL5 ACHE ASAH1 HSDL1 TOR1AIP1 PML CORO1C AP1M1 CSE1L ALOX5AP S100A6 PDZK1IP1 RAP1A LLGL1 ETFBKMT BCAM CUL4A MCEMP1 ABRACL DGKZ CYFIP1 CPNE3 MDH2 AIFM1 SORD VWF GAR1 EMILIN1 SEPTIN11 CNST UNC13D AGFG2 FCHO2 COX7A2L RASGRP2 ACADVL PSMC5 PTX3 OLFM4 ABHD16A DCTN3 TMEM40 MPO HARS1 ACOT9 OPTN EFHD2 SNX15 IDH2 SYNCRIP HVCN1 STOML3 ICAM2 CD84 SVIP CDS2 SEC23A ATP2B4 ACSL5 PSMC4 APOM CUL3 STIM1 NGLY1 PGM1 ORM1 PTGES3 TF PPCDC MPST PURA RAB5C PPIP5K2 ISG15 CEACAM8 SLC25A12 TREML1 RAB3D ERP29 PIP4K2A DNM1 DPYSL2 DHRS7B CR1 PPP6R3 SERPINA1 WNK1 EIF4A2 RDH11 CCN2 ATP5MG S100A7 ACP1 FBLN1 RPL6 SNX5 FH EEFSEC SAMM50 HPRT1 KPNA1 VAMP3 SLC25A5 DCTN4 COXFA4 PSMF1 NDUFS2 LAMTOR1 TSPAN14 ATP6V1D SH3GLB2 CYP4F3 DECR1 OSBP2 CARM1 ASPN TSC22D4 FBLN5 PPP2R1A STX11 TBC1D24 ADA KRT16 TGM2 RPS3 BAG6 RPS8 PDLIM1 MGAM UQCRC2 VNN2 LY6G6F HYOU1 PDE5A HNRNPM RPL35 TLN1 CYFIP2 COPB1 PSMB3 GPX4 NCKAP1 ENO2 NCBP1 GTPBP1 AZGP1 ATP6V0D1 HINT1 SLMAP GPHN F11 ARHGAP6 APCS PAFAH1B3 MCU HBA2 CTSC CPOX RAB6B AP1B1 OGDH PSMA4 MTSS1 S100A9 NSF USP9Y RPS5 RAB32 TCP1 MYADM FIS1 UBASH3B TAP2 NDUFB10 BST1 GNB2 LXN PLCB3 BIN3 CHMP4B MAP4K4 RASA3 GYG1 ARG1 ESD ACSL6 MTPN PGLS C4A PLG CLTB PIK3R4 RTN3 HSPA9 PACSIN2 LGALSL PSME1 NAP1L1 STAT5B WARS1 TAGLN2 RALY ITPR1 MTCH2 PFAS NDUFV2 PABPC1 GMPS LIMS1 PNPLA6 TXNL1 EPB42 GAPDH CARMIL1 ATG7 COPA C3 CTSA PRKD2 TAPBP UBA7 SEC14L4 BPNT1 PRKCSH MIF CSK VAC14 RPL28 AP1G1 ACSL1 KRT78 MYCBP DSP ACOT7 SFXN3 PPBP SRP9 PPP1R7 NDUFS4 HP1BP3 REXO2 BICD1 SACM1L RMDN3 SNF8 SMAP2 ATP6V1H RABGGTA WASF2 TRAP1 TSG101 ART4 LAMTOR3 TUFM DBNL APOB GIMAP1 ETHE1 NDUFA13 GNG10 RPS3A ALDH6A1 PICALM PSMA1 COX6B1 LAMP2 MMP8 CPNE1 PRDX1 CCT2 RAB27A C1QBP RPL15 RAB18 CD151 UQCRFS1 BET1 DLD SKIC3 HINT2 RAB1B PACS1 CD226 NACA PTPN1 HRG DDX1 RPL29 ASS1 EPB41L2 HSD17B11 PGM2 ABCG2 TOP1 PITHD1 PRKAR1A HBS1L EIF3A CD99 PADI2 PDHB NSFL1C GMFG CD109 ZZEF1 TIPRL ATIC RANGAP1 EPB41 NSDHL ETFA ACTR1A CNP H1-0 FPR1 ARHGAP4 CERS2 PLXDC2 CCT7 ABAT SERPINE2 FDPS GAS2L1 FYB1 CORO7 TRIM58 MARS1 CAPNS1 SLFN14 MINDY3 CYCS SELP FAM114A2 PSMD4 FCGR3A PGAM1 CD63 BANF1 RHOT2 TBC1D10B PPM1F UBE2Z PPM1A IPO7 ESAM SF3B3 AMPD2 IPO5 KPNA3 UBE2J1 A1BG RHOC UBA1 USO1 IARS2 LUC7L3 PSME2 CASP3 PCBP2 EPN1 PSMD10 PGLYRP2 PPME1 GNAS TMED7 LNPEP PA2G4 DDX3X DNAJA4 DNAJB11 PTPRC ALDOB TOR4A PRAF2 UBL4A ATE1 EIF2D DCTN1 USP11 RPL38 GSPT1 CHORDC1 BLVRA TTR B2M NUBP2 KIF2A TSPAN9 PRRC1 PRDX5 SNX8 EXOC1 PSMD9 YOD1 BID CSNK2A1 CALML5 EIF3F NID1 SLC44A2 PRSS3 RPL11 TKFC SMC3 GET3 SRGN ICAM3 ATG2A KRT5 F2 YWHAB TPM4 SPTA1 PFKL PMPCB ALDH9A1 GZMK ECI1 GNAI3 APOL3 CHCHD3 TCERG1 NIBAN2 HLA-C ATP5PO PRPS1 LZIC TAOK3 SYNGR2 PFKP RAP2A HSD17B10 PADI4 PEBP1 ARMCX3 MYO1G UBE2K GHITM CLEC3B DCTN2 OTUB1 ITIH2 CDIPT ITGA6 TMEM63B BROX STOM RPL35A PRMT5 DNAJC13 MYL4 DSC1 RETN LRRC75A CALR CFI SND1 GCLM RAB35 LAP3 HSPA5 AK1 TMX4 ALDH2 GRB2 STRN EHD4 SUCLG1 ISG20 BTK ITGB5 PARP1 ADD1 VDAC1 BDNF RAB5B SCAMP2 ADAM10 FGA RPL27A PSMA3 NCKIPSD OSTC ATP6V1E1 C11orf68 NDUFAB1 COPS3 RPS13 CSNK1A1 PRKAA1 GNAZ SKP1 ARPC4 GMPPA CD5L SNAP23 FBXO7 LIX1L RTN4 EHHADH CLEC1B GCLC SAMHD1 TUBA4A AMPD3 ITGAM ORM2 TJP2 SLC2A3 MOB2 APRT LTF HSP90AB1 APOBR VNN1 EIF5A ITIH3 CTSS ATP6V1A ARPC5L HMBS TGFB1I1 CEACAM6 PDCD10 COPS2 HAGH SPCS3 F13A1 TIMP3 ADGRG3 GSTO1 NAPG PSMD6 LAMTOR5 LTBP1 APOA5 PSMD12 MTAP RNF123 HLA-B PRDX4 RAB6A C8A CASS4 ARHGDIB GALK1 RPL4 PRG3 HNRNPA2B1 DARS1 GLIPR2 NNT CLNS1A ARF6 LDHB APOC1 WDR1 HMGB1 ELMO1 EIF4A3 SRSF7 DIAPH1 RPL12 PRPSAP2 HSPD1 RPL17 CAPZB PPP6R1 PECAM1 OSTF1 ABCF1 LRBA SSB PTPN12 ME1 CETP XRCC6 GNB1 KIF21B SERPINB1 RPS10 AHSA1 SEPTIN6 CARHSP1 FERMT3 ACLY COX5B CHMP2A PRKAR2B TOMM40 TNPO2 MRE11 PLEKHO2 FCER1G AP3D1 ME2 PHKA2 ADD3 PRKACA UGGT1 CYBRD1 ETFB PON3 DEK SERPINC1 TXNDC5 MAPRE1 H2BC26 SLC2A1 CDC37 COX7A2 GBF1 PLEK TBCB TMEM109 ADGRE5 RAPGEF2 RPL13 GOT2 NEK9 TIMM13 TPP2 GABARAPL2 TMX3 FAM162A SLC44A1 ITGA2 PSMD14 ITIH1 LPA USP24 BPI ATP5ME DMTN UFM1 DHRS11 RBP4 DNAJA2 C4B_2 LSM3 ACTR2 ANXA5 SNX22 GGH TSN SPN TOM1 NOP58 CBR1 GK EIF5B LCN2 ZC3HAV1 ESYT2 PAICS NECAP1 DOK3 PRKCQ AGO2 APEH SUB1 ABCD3 CNRIP1 RAB12 SUGT1 RPL7A NCLN TYMP PRDX6 ERP44 TPM1 EIF1AX HPCAL1 H1-5 RPS23 TOLLIP ZYX APOD ADD2 CUL1 ARCN1 HGH1 AP3B1 MICALL2 GP1BB RAB7A CDK5 ALDH16A1 FARSA ABI1 CFB CDC50A XPO7 RPN1 KIAA0513 NEDD4L SLC35A4 PDLIM7 HEXB EIF2B2 COPS8 FAH FKBP2 NPL RPL31 ALAD ALDH1A1 USP47 EXOC7 PGK1 WBP2 STK10 LRPPRC CCS DDI2 ERLIN1 RPL36AL PPP2R5B SERPINA10 HSPE1 EHD1 VPS13C SCYL2 CKAP5 HPSE LCP2 TTPAL COPS5 LDHA ACAA1 SLC4A1 PSMD3 SNX9 CFL1 PSMD7 GNL1 KIF5B MB21D2 PDLIM5 RAB21 EIF4E PF4V1 RPN2 HBG2 NPEPPS CRKL VIM CA1 EEF1D RPL10A ROCK1 SNX12 SELENOP PRG2 VPS36 ATXN3 MASP1 PLEKHF2 CSNK2B XPO4 ATP2A2 SLC27A2 DNAJB1 CHMP1A ITIH4 COPG1 ATP1B3 TOMM22 GAPVD1 SMC2 SERPINF1 DGKA HBD YWHAZ PSMA5 LAT GRHPR PCK2 RTN2 NAGK LUC7L2 CMIP C2CD5 JCHAIN PSMB7 OSBPL3 TPI1 ACOX1 PEF1 SRP68 EEF1B2 TST RPS17 KLC1 SERPINA5 TOP2B CHMP1B DNM3 FTH1 VTN SLC25A6
Column: 13020_2025_1175_MOESM2_ESM.xlsx-Sheet1-Genes

Genes (76): EIF1AX DHX9 HSPA8 NUCLEOLIN ILF2 HSPA1A LDHA MSH2 PKM CCT2 LDHB NOP58 HSF5 NDUFS1 PTBP1 HNRNPK EEF2 FLNB CLTC HSP90AA1 HNRNPM EEF1A1 TCP1 CCT4 CCT7 NAA15 PPA1 GAPDH SSB PARP1 ATP1A1 PGD NPM1 AK2 MATR3 HSPD1 HNRNPU FLNA HNRNPC CKB TMEM232 VIM TUBB RPS15A SLC25A5 CHST2 HNRNPA1 CDT1 KHDRBS1 HNRNPH1 ETFA PHB1 CCT6A HNRNPA2B1 PRDX2 ENO1 SERBP1 KPNB1 EIF5A NASP TPI1 YWHAZ RTRAF ALDOA ZNF469 RPS2 MYH10 ERCC4 ACTB ATP5F1A SLC25A6 PPIA RPS3A RPS12 RPLP0 CFL1
Column: 13020_2025_1175_MOESM2_ESM.xlsx-EJIAOSOUKU-Genes; 13020_2025_1175_MOESM2_ESM.xlsx-Sheet4-Genes

Paper: PMC12452026
